Paper: PMC4726337 (part 5 of 6)
Source: Rummagene, which extracts columns of genes from supplementary tables. Genes are given as human symbols even where the study used another organism, and not in the table's order.

Column: srep19705-s2.xls-up_M_IFN-γ_LPS__vs_M_--Unnamed_16
Caption: Supplementary Table S2
Genes (1269): ADPGK, BCAR3, MAPK8IP1, QSOX1, SYNPO, RBM15, RNF43, ARPIN-AP3S2, MAPKAP1, TANGO2, ARHGEF7, PHACTR3, PDE9A, H2BC18, DARS1, TRIM46, HAUS2, NCKIPSD, PRKAG2, TNFSF10, SNAI3, SNX10, NARF, FSIP2, UGT1A8, SENP1, DNTT, IDH1, RSRC2, GK, GPATCH3, GJA9, BAZ1A, IL13, MSI1, SCIMP, NRBP2, POFUT2, CLSTN2, PRDM15, DPH5, LRRC37A3, DCPS, TRIM36, ARRB1, GNAS, OAS1, CD274, TAB3, ZMYND8, GRID1, ARB2A, EDIL3, TUBB3, PHRF1, ADH1A, ITGA4, ITGA1, CABIN1, LRRK1, MYNN, HMGB4, CYBA, CSNK1A1, ZMYM4, RGPD4, PDZD2, SAP30L, NKTR, SVIL, SDK1, MARCHF6, PLCXD2, N4BP2L2, SNRPB2, MDM2, ZFHX4, CTDSPL2, ECI2, GPC5, SATB2, LRCH3, MROH7, PSMD1, MAL2, LEFTY2, ASIC2, CNIH3, PPA1, COIL, LGALSL, GRAP2, HMGCS1, ROR1, SLC30A4, GRID2, ZC3H12A, CLDN10, POPDC3, OR2A7, INTS12, RXYLT1, PTPRJ, TTN, GDNF, SYT15, PLEKHO1, LARGE1, FAM174B, MPP3, P4HA1, JPT1, MAGI2, KAT6B, CYB5D1, LRRK2, OR2A1, SCARF1, IL6ST, SH3TC2, GYPA, DSG4, DACT2, FRMPD4, TBC1D3H, DSG1, USP3, NUTM2E, RAP1A, KBTBD11, CEP15, GYPB, MIA3, SSUH2, FADD, FN1, NQO2, ADGRL2, MMP25, H2AZ1, TAGLN, SLC1A2, NCAM1, DIRAS3, MYL12A, SYT16, MRRF, SGMS1, MYH1, PPFIA2, RNF157, RFFL, SYN3, MAZ, DLX6, ARHGAP44, SAP30BP, USP17L8, BTG2, TSPAN5, HEATR4, CCNJ, TSPAN4, WLS, GOLGA7B, PRRT3, CBX7, NDUFAF5, NANP, MTERF4, ARHGAP15, NAF1, CYP19A1, ESRRB, C14orf39, PSMA5, CPAP, FOXJ1, EMP2, GGACT, SLC30A10, CKAP4, GPSM1, BRINP3, UGT1A9, CCDC74B, EXTL3, CDKN2A, BCL7C, ITGAL, ATOSA, ITCH, RPUSD4, CACNA2D3, TRPM5, FRMD6, PXT1, LHX1, CNOT10, CHST9, NOP14, NEK11, FRG1, GSK3B, SSPN, LPGAT1, DNAJC25-GNG10, SYT13, HCCS, USP38, ERO1A, RTN4RL1, DGUOK, TCF7L2, CWC22, SIDT2, PDE4D, XRRA1, C1RL, JAM2, POU2F2, PPP1R16A, LSM3, NAALADL2, ARID4A, LRRC52, ANKRD13B, CHST1, TRHDE, ALDH8A1, SERHL2, E2F5, CLTB, USP30, USP17L3, VEGFC, PIEZO1, RNF130, MSLN, GOSR2, XAF1, IQSEC3, OSTM1, DENND4C, PTHLH, POLR2M, SLC15A4, MMP10, DNAJC25, DEXI, ASIP, HSD17B3, INTS9, CDH13, HAUS4, CLIP1, SLC26A9, CFLAR, TSNAX, NUCB1, SRP54, HOXA4, PHF20, RAB3IP, SRCIN1, EIF4E2, MOV10, TRAF3IP2, CERKL, DYNLL2, SLC35F3, PRELID3B, ZNF488, RRP12, FAS, CCM2, GALNT9, DENND6A, MAP4K5, DYNLRB2, PRKAR1B, NFU1, FCGR3A, TMC7, LY6E, QTGAL, HSPB8, SH3BP1, PDE11A, UQCC2, PLAAT1, FANCL, PGAP6, IL10RA, TCF21, HS3ST3B1, CEP250, IFNG, COL18A1, TMX2, MEF2C, BAG5, NRG3, NLRC3, INCA1, SPTBN1, TMEM41B, SERF2, STX17, CPT1B, FLCN, CABP1, SSH2, OAS2, HSD17B10, PHACTR2, UBE2I, RIPK2, DCTN1, LHFPL1, SOX2, PFDN1, IGFBP7, PDE5A, OR4F16, CELF3, ZMIZ2, BAALC, TOPORS, TMEM26, MYLK, IGLL1, ZMAT1, ABR, TLR8, ZNF211, MYCBP2, ADCY6, CYYR1, DLG2, THAP9, LAMA5, KIRREL3, WWOX, FABP6, SYT14, TMEM184C, ZW10, LATS1, DET1, VPS13B, BAHD1, ARAP2, LASP1, ATP6V0D2, AQP4, PAGR1, RAB11FIP2, RPS6KB2, SLC6A12, HERPUD1, SLC7A7, PRKD1, GNG12, ZNF519, HSFY2, C10orf71, ACSL6, PRKCA, PPP1R36, ST8SIA6, TENM2, CENATAC, ZSWIM8, MED14, FGL1, OR6C70, FBLN2, MAPKBP1, HTR2B, ARIH2, TFAP2A, CBY1, NUP37, NKX2-1, VPS13C, ST7, TBC1D3C, SRGAP2, POLM, CTAGE4, CLASP1, SLC37A1, NIPA1, ADAM28, CCDC71L, SNTG1, IDO1, UNG, RPTOR, BBOX1, PTN, RAB1B, DHRS4, RPP38, EIF6, RAB6C, KCNMA1, UBE2Q1, HDAC7, ANO3, MXD1, HTR2A, C16orf82, NBPF14, PSMA3, EPS8, CLDN25, MMP2, ADAM7, THBS4, MACC1, ZNF283, RAET1G, ITSN2, ZNF267, HLX, STARD13, VSTM2B, COCH, PORCN, BHLHE40, RBM47, KCTD13, MYH4, MYH13, CBFA2T3, OGFRL1, WASL, MYO1E, MYCBP, FAM241A, PDE4DIP, GMDS, VNN2, KLRK1, RMI2, GATAD1, DCAF8, ANKRD34C, ATG10, IFT88, SERPINE1, CYLD, NR2C2, EPHA4, TTC28, KMT2C, RBM34, IQGAP2, ASMTL, SDAD1, REL, ZNF688, FZD10, CCN5, APOL3, ZNRF1, SEMA6D, CYP26C1, POU2AF1, CDRT15L2, SRGN, KCNC2, TYW5, COTL1, ITPR2, GCOM1, EIF4ENIF1, TICAM2, MTO1, CAMTA1, THBS2, FCGR1A, IKBKB, CTSD, MTUS1, AVL9, SAT1, LNX1, ANK1, PTPRB, STIM2, RAB30, WNT5A, CLIP4, NAV3, ZBTB47, ST6GAL2, OPLAH, POU5F1, PRDM4, SLC47A1, SKOR1, U2SURP, OXCT1, BCL2L1, C20orf173, ATP5F1E, ZNF573, PTPRK, HOXA3, MBTPS1, MBP, FANK1, CDK14, NANOS3, OR4F3, LEO1, RAP2C, DIAPH2, MOB2, NREP, GRM4, FGF13, PAK1, SOX7, HAND2, ABHD2, ZNF483, H2AZ2, NPSR1, GIGYF2, SLC16A1, LRRC75A, PDK2, MYH8, PLEKHM3, SERPINA11, RALY, CC2D2B, MAN2C1, SCG5, HAUS1, RNF217, RAD50, ANKRD40, COBLL1, AOPEP, ZEB2, METTL23, KATNIP, GNGT1, TSN, OAS3, PLEKHM1, SPMIP3, HMCN1, ZNF213, PTPRD, SMURF1, ANKFN1, PPT2, XKR5, XKR6, EPB41L4A, RUFY4, TIPE3, CPB1, RO60, NDUFB6, MSTO1, CDKN2B, UXT, PITRM1, NAV2, SDK2, MBNL3, STEAP1B, LRP8, TACC1, DCLK2, MORC3, RORA, CSNK2A2, PRC1, BMP8A, VASH1, HIF1A, HOXC4, BDNF, HMBOX1, ITGA6, GRK6, HOATZ, HHATL, SESN3, TSPAN9, OXA1L, ALDH9A1, ATP2B4, WDR20, DEFB1, KCNJ10, TMPRSS5, RERE, SHPRH, RAET1E, HDAC2, ANKRD44, EYA1, SLIT3, DRC11, PYGL, FREM2, LYVE1, NR1H2, SUPT16H, STX3, SASH3, IL26, TBC1D26, CDH8, DOCK4, FIP1L1, PDE10A, RAB27B, CLCN6, CSNK1G1, CCDC59, GLTP, UBL7, MAD1L1, NCALD, CHKA, SLC25A37, CAVIN2, SRGAP3, FUT4, FAM228A, EDRF1, ACR, LSAMP, SIK3, VDAC1, ARHGEF35, SPNS1, PKNOX2, MTHFD1L, AGBL1, ARHGEF5, P4HTM, DISC1, WARS2, OR6C2, PLEK, ACTC1, TFPI2, TMEFF2, NMT2, FAM204A, GRIK1, ATP6V0E2, MATN1, RPLP0, TBC1D2B, HPS3, WDR74, VTI1A, KCTD14, PSMD6, VGLL4, DNM3, EAF1, ITPR3, RBFOX1, ATP5MC1, ZNRD2, CIMIP5, KANSL1L, MTRF1, ZNF217, PRR5L, ABCE1, ERCC8, PANX2, NPPA, ARHGAP23, RFX3, JDP2, EYA4, ERAP1, GOPC, OR2A42, PHOX2B, ATXN2, CYP3A5, C5orf34, GAREM1, CXXC4, OR4F29, SUN2, ZDHHC4, GABRA6, IRAG1, SERINC4, ANKRD18A, SHANK2, PABPC1L2B, ARL6IP6, SPNS3, FIGNL2, DENND2B, TAOK1, GIT1, RNF34, HECA, MBNL1, SLC14A2, TNKS2, TRPS1, DIAPH3, ASCC3, PIWIL4, CFAP100, TRIM7, PCGF3, NELL1, VPS26C, CCDC85C, PHKA1, SPON2, SCHIP1, MOSMO, CCDC32, LIX1L, KIF21B, ARNT2, RNF224, SEC62, STARD4, ZNF346, MED11, SLC25A27, NT5DC1, POLR1H, RBM18, CNTFR, SNX29, ARHGEF9, ZNF341, GNB4, MRM3, SORD, PHLPP2, MMP16, HOXC6, GEMIN4, USP17L1, CYP2U1, USP28, PRR7, LARP7, MYO1G, CFAP44, IL15RA, C21orf91, FAM221B, MVP, DHRS13, AFDN, IFFO1, ESPN, PCDH9, CYFIP2, CNTNAP2, NT5C3A, DSCAM, RCN1, ZBTB37, TBX5, POT1, GNAO1, ADSS2, GCC2, DPYD, RAD51, CAPRIN2, MVD, LDHB, IRX4, SCUBE2, FAM53C, EGFL7, ETS1, ANK2, TFEB, ENTPD1, FBXO16, EDNRB, SLCO5A1, SMG6, FOXN3, NEXN, TTC39C, STK4, CASP12, NAV1, DHX57, BACH1, ITGA9, BAZ2B, SREBF2, ATP6V1C1, EBF1, RNF144A, ADAMTS9, PSD4, AK2, DTNBP1, SRGAP1, TMEM254, ARHGEF25, MTHFD1, IFITM3, TENT5C, CSMD2, SRRM2, FGF1, MAD2L1, VIRMA, D2HGDH, HSPBP1, CFAP418, NFIA, P2RX7, BLNK, GPAT4, BTG1, MKLN1, GCM2, DYNLT2B, CCDC13, AKR1C1, FER1L5, PLK1, NRG1, RUNX2, ST18, PTPRG, IQCJ-SCHIP1, SOX9, TRPM2, NEURL1, PAX5, CELF2, SCUBE1, CEP350, PIEZO2, TSHZ2, RUNX1, EEF1A1, KLRC4-KLRK1, XBP1, DENND3, SHISA6, GNPDA2, TNFAIP3, INTS3, SPRED3, TEX9, NTRK3, SNF8, AIDA, TENT5A, ACTA2, MNT, ZNF230, IDI1, GFER, TMEM132C, TEX261, ZNF107, ZFAND1, HSF2BP, CRNN, PGAM2, TM4SF19, FGF11, ELAPOR1, THBS1, RIPOR3, GLIS3, LRRC9, MZT2A, ANXA5, KDM7A, TTLL5, SLC6A13, G0S2, AKAP13, TRAPPC12, UBE2R2, L3MBTL2, CASP1, CCL5, DLX2, ECT2L, ITPR1, PFN2, ATE1, MIF, GRPEL2, G6PC3, MPRIP, ZC3H10, KIF1C, ANKRD33B, THOC3, TMEM260, SH3BP4, ZHX2, FOCAD, PPM1F, SLC6A17, SLC8A1, RABGAP1L, ASAH1, RFX5, SPECC1, ADI1, CMYA5, BARX1, KIZ, ATF7, WARS1, ETV7, FAH, RSF1, ZGRF1, HOXB2, FHAD1, MAPRE3, TMEM109, PLCL2, GNG4, CHL1, RNF32, DGAT2, ZSCAN18, SRP14, RBMX, GGCT, FOXP1, INSL6, A1BG, PLEKHA6, GBP5, NNT, TMED7, IDI2, MYT1L, LAT, CDC14B, OLFML1, ART4, UPK3B, KRT37, CHKB, TCL1A, TP53I13, AHCY, ZNF497, PAK6, CCDC57, LCMT1, PTGR1, UGT1A10, DMAC2L, MYH2, PPP2R2A, TMEM220, UBXN7, ZBTB46, LGR5, HLF, PAK3, NCBP1, CRHR1, MUC12, C16orf95, IQCF5, VAPB, DMXL1, DUS4L, CDH12, LRATD2, C4orf36, PITPNB, APCDD1L, MECR, MRPS30, UBE2Z, CDIN1, SBSPON, ADCYAP1, CFAP52, SERPINA9, TTC14, MCM3AP, POU2F3, RCHY1, TMEM132D, SYNJ2, SH3RF1, CREM, MLLT6, WDR82, PRKCE, PCMTD1, REP15, ZBTB40, CYP17A1, FOXD1, RHOBTB2, ETNK2, AK5, CCDC85A, PRKAB2, HLA-F, DPP3, DMP1, PACRG, CNOT2, SLC41A3, CXCL9, STAMBPL1, HECTD4, YY1, HEXIM1, TUBA4A, CTDSP2, SACK1A, AAMDC, METTL4, ALS2CL, EIF2B5, NCF4, NHS, TMEM178B, MICOS10, UGT1A6, AHI1, MTMR3, ADGRD1, VPS53, MC1R, KNL1, PEX1, NR2F2, APTX, NPR1, CPA3, IL18RAP, APOL2, ZBTB20, SLC25A5, ESYT1, ITPRIPL2, ZFAT, TMED7-TICAM2, ACTR6, PPP1R21, WWP1, RGL4, SCEL, KCNK12, PEBP4, MSI2, CTNNA2, SRD5A3, ZFY, SP100, MMP1, KLRG1, OTUD6B, PELP1, HSFY1, SYAP1, TJP1, CUX1, BACE2, UGT1A7, ITPKB, CDC123, ANAPC10, LOXL1, PDHB, GP1BA, RGS5, MCRIP2, PRKRA, POPDC1, IFNE, ATP5MG, GNG5, KIAA1217, LRFN2, SYT9, PHF14, ECD, FLNB, HIVEP2, NCOR2, DGCR2, CRTC3, COG5, WDR86, ABHD15, ABCC11, JAK1, MARCHF10, DMRTC1B, METTL25, ISL1, GSN, ANKRD36B, SIL1, TMA7, ADAMDEC1, EIF4E, FAM111A, VWA1, CARD16, ZNF785, SLC28A3, NDUFC2-KCTD14, RETREG1, GINS4, SIPA1L1, HYPK, SUPT4H1, GOT2, RMP64, CHLSN, CLSPN, ZNF334, SGSM2, RCAN3, KIAA1614, HMMR, PA2G4, TBC1D24, CYSRT1, DNAJC27, CCNG1, MYOM3, THBS3, SRSF10, KCNQ2, ZBTB1, LHX5, KIAA1191, KLF12, RPH3AL, GREM2, RASGRF1, THOC2, SGO1, RAB6A, DNAJC6, PKN2, INO80D, DLGAP1, SCAND3, VPS9D1, AGAP9, PPIAL4A, SORCS3, SLCO2B1, SLC9A9, AP3S2, LYZL2, UTY, PAQR5, NSRP1, NECTIN1, PINX1, SPATA3, RIPOR1, LPIN2, UBE4A, HSDL2, NNMT, LMO3, USP17L4, ASTN2, PLEKHA7, LANCL3, ICMT, MAPK6, INTS6L, EXOSC10, SYP, RSRC1, IGSF21, DLG5, ZNF608, TRAM2, CPVL, FHIP1A, SGCD, PFKM, HBS1L, STX18, TMEM72, SUGCT, NCKAP5, VRK2, NRXN2, LYPD1, ATG12, SIN3A, CORO6, COX17, UNC5B, MYRF, DENND5B, NKAIN4, HSP90B1, ADCY8, ZBTB16, IL2RA, DPP6, BMP7, MICOS10-NBL1, TMEM61, CLEC12B, OTULIN, LRRC8C, DR1, CHST2, ADAD2, NUAK1, PAXBP1, C2orf69, SYNGR3, DOK6, GPHN, AP1AR, NBPF6, CREB1, BAHCC1, CFAP69, KLRD1, WWC3, MDGA1, ZNF205, SELL, CP, TOMM22, DMXL2, CHRM3, SNED1, PCDH10, RAB2B, CCL3, PRDM6, TMEM62

Column: srep19705-s2.xls-down_M_IFN-γ_LPS__vs_M_--Unnamed_16
Caption: Supplementary Table S2
Genes (800): FMR1, HDAC2, SOCS2, BLM, MAGEA8, ZFTA, UXS1, TEX14, GALNT12, RNF125, HCCS, AGBL1, ZBTB20, SMTN, CYLD, STX2, KRTAP5-2, G2E3, NFIB, NHSL1, PRKG2, TAP1, HOXA6, ZBTB37, BARX1, PSME4, BCAR3, LYLDT1, TMEM161B, NSG2, SETD1B, SLC4A9, INO80D, MTRF1, MAP4K3, KLHDC9, IDS, PPM1E, SLC25A21, AHI1, GMEB2, TENM4, CARHSP1, SLX1B, TTC28, GLYCTK, TRAF7, LETM2, ALG1L2, THADA, SPIN2B, DLGAP1, MICAL2, UHRF2, RBMS3, EI24, CATIP, UBE4A, OR2A42, CRTAC1, LSG1, WDR77, VEPH1, GORAB, ST3GAL6, BRD3, RAB4A, SLC66A2, ZNF337, TMEM26, RCC1, ZNF263, CCDC107, ARIH2, ELAPOR1, RAI1, NPHP3, TRNAU1AP, CHMP6, RNF32, SRP54, DSEL, DTD2, ADAMTS17, FAM170B, ALX3, RPS2, TP73, FBXO46, YIPF4, MTAP, ACTG1, MOB2, DENND11, TTC7A, UBAC2, FHL1, CLN8, SPECC1, NOMO3, CCNQ, ITGA6, GAPDHS, CFLAR, ANKRD34C, CHRNA1, CCNF, DNM3, PLXNC1, TRIM37, CDH13, MCHR2, ITGA3, PARM1, CBFA2T3, FNTB, USH2A, MAPKBP1, CACNA1G, ANKRD13D, CCDC18, ANKHD1, HS2ST1, GGA3, HIPK1, MED24, COLEC12, THBD, BOLA3, HCN4, XPC, IL4I1, MADD, ADGRG1, PDE4B, DIS3L, MRPS22, ZNF513, PRKAG3, PAX8, MIA2, FZD4, FXYD6, NOL4L, DUSP5, MRPL23, EMX2, KBTBD7, ARHGEF5, RABL2B, CEP170, KREMEN1, FAM171B, WIPF1, CAPN7, MCPH1, CEBPA, PDCD6, NFATC3, TRIM5, ZNF385D, CRHR1, PSMB7, ARAP1, NT5C3B, SLC22A5, STAB2, TRIM7, G6PC3, PAQR5, MYO3B, BEND7, RIC3, DHRS4, ASB15, SFT2D1, CYFIP2, CA2, GFOD2, GLRX5, TMC7, AFMID, PPP1R9A, LARGE1, GCSH, MRGPRF, USP3, POLD1, PRDM6, MMAB, GDF11, LNX1, AVL9, APH1A, HAND2, THY1, GRID1, RECQL4, TCP11L1, PELI3, MSLN, THEM6, CACNA1S, ITGA9, POU2F2, MYG1, RSAD1, SLC38A6, SEL1L3, TRIM25, CCNB1IP1, BLTP2, CNPY2, PRKCZ, CHRNA4, STARD7, SLC22A4, FAM222A, PANK1, CA5B, DYM, ARHGAP15, ATP6AP1, TMEM132D, SLC39A13, NUP214, TMEM82, ISM1, BANP, TTC22, FMO2, CS, PRDM2, RABGAP1L, FGF1, H2AZ1, CTTNBP2NL, VEGFC, SLC25A29, TSKU, FKBP14, NAPRT, UXT, KLHL8, ESR1, ELFN1, ATOSA, CLCA4, ID2, TFAP2A, LY86, ERMAP, BTN2A1, RBP2, NUDT22, LDLRAD4, CLMN, TEAD1, SYT9, TMC3, MUC19, PPP4R1, ZSCAN16, ITPA, POLR1H, HOXA2, LIMS3, CFAP95, MSTO1, S100A3, CLEC19A, CCDC13, PFDN5, MICOS10-NBL1, CCDC180, MPC1, SLC9A7, TPM1, DHCR24, SLC47A1, NPAS2, PRRX2, MUC20, RASSF8, NR6A1, SPARC, ADIPOQ, IP6K2, RXRG, RUNX2, DEDD2, CBR3, MAZ, CDIPT, APOM, HOXA5, TPT1, GLIS3, FOXP4, KBTBD11, WEE2, HOXD1, ESAM, PAPLN, HM13, NLRP14, KCNMB2, RAP1A, NKX2-4, ANKRD42, LOXL4, LMF1, RPL31, PKD1, JMJD8, ITGAV, TMEM256, NEK11, TMEM200C, NCKAP5, METTL14, MEF2C, KCNRG, PI4K2B, MMP25, DAOA, SCOC, CCM2L, TBC1D10C, PPP2R5C, FRMD4A, NUP62, GMPPA, SETD4, CYRIB, CACNA2D4, S100A4, GABRB3, GTF2I, TBXAS1, LGALS3, TFIP11, TIFAB, TEKTIP1, PTK7, LAPTM4A, PTGER3, SMCHD1, RBMXL2, COL16A1, TAB2, GPR84, MRPS2, LRRC75A, BCL7A, HDGFL3, PTPRD, SYNM, REV3L, ANKRD16, ZNF775, ARHGEF26, FXYD2, RCAN3, DPY19L4, LRRK1, TCIRG1, DESI2, OR13G1, ZNF248, AEBP2, CLASP1, CHURC1-FNTB, ARRDC3, SH3RF3, LRMDA, LMNTD1, NAV1, PSMG3, SP2, NEGR1, PMP22, NRG2, DPP3, SEPTIN11, SMAD1, SATB2, CHKA, TEPSIN, MST1R, LGR4, SIRPG, MBP, RTN3, OSBPL10, AKNAD1, C5orf15, BACH1, CLPB, UNK, TMEM191C, PHLDA3, CDC42EP3, KIF23, HNRNPM, MYBPC1, PSMB8, PRSS21, SSTR5, NPIPB15, PROSER2, SKIDA1, ZNF341, ZNF385A, LIX1L, TNRC6C, LOXL1, STAM, ATP13A5, TMEM218, KYNU, IFT88, PRKG1, ANKRD17, ISX, TMEM254, SULT1A3, ZBED3, MCTP1, C2CD5, ITFG2, TTBK2, KMT2A, SORD, TAPT1, VIM, TMEM178B, DPP10, GABRP, RUVBL1, SLX4, BCDIN3D, GRM7, CHD7, ZNF608, RC3H1, ASIC4, SCGB1A1, TNK1, ERICH3, TECR, CHAC1, TMEM260, GOLGA7B, AFF2, CMTM8, ARK2C, ZZEF1, ARHGAP22, ACOT11, VAC14, DR1, EEF1E1, ADK, BDNF, SMYD3, POLG, GALNTL6, BHLHE40, WAPL, SLC44A3, PINX1, HDAC7, SPTBN5, CALHM1, FSD2, RGL4, ITGB2, MARK1, OR4M2, TRAF4, COQ7, HOXA3, LPIN2, BCAN, LDLRAD3, ADAM9, ANO3, PIGX, GATA6, SLX1A, DIS3L2, RALY, CPB2, FXYD6-FXYD2, INTU, SLC3A2, MAFG, TSNAX, IPO7, ALG8, CHD1L, SPDYE6, PRDM8, JMJD1C, APLP2, LENG8, ZFPM2, OR6F1, GATD1, CACFD1, KCNIP1, ASAP1, SNX31, MUC12, SEC61G, SPMIP7, PMEPA1, MLIP, SPINK9, NUP107, ANKHD1-EIF4EBP3, FAM151B, MACROH2A1, ZFHX3, AFTPH, SARNP, ZFAND2A, CACNA1A, MMP19, MICOS10, ASIC2, BLOC1S5, RIMS2, USP38, OGFR, SLC9A3, LIMS1, RSBN1L, DUSP19, ZNF232, MATR3, LRP4, LRP8, COL6A2, KCNC2, KCNC4, GCSAML, MACROD2, GNG5, BCL11B, KALRN, SLIT3, WWOX, CACNB2, SLC1A7, CADM1, COCH, CALCOCO1, CLDN14, PDK1, CIRBP, DDX6, TMEM184B, KCNQ5, RBPMS, CHMP1A, GPC6, OSBPL1A, UROD, DDN, STRBP, TRDN, DDIT4L, ITGA5, OR2A1, SELENOW, RAB11FIP2, FAM219B, PDCD4, HIVEP3, TSHZ2, TPP1, NCKAP1L, CDH4, PDE6B, CD164, IGLL5, RABL2A, PGAP2, TESC, PPP2R5A, HOXD9, DCC, GTF2F1, PTPRE, SLC2A1, ATF5, DSG1, FAM110A, HIBADH, SEPTIN4, EVL, CYSRT1, FAM78B, TAB1, INTS9, PCSK6, SNX17, CSRP1, PRKCH, KLHL6, ITGAD, BRI3BP, AGAP1, STUB1, DISC1, IFNAR2, CDK10, MALRD1, CD247, RBM39, TSPAN3, EPHA1, PPP1R14B, BAZ2B, IFI6, SNCAIP, FCRL3, RCCD1, ZIC4, MVD, RSKR, AQP2, KATNIP, DNAJC4, GTSF1, DST, SRGAP3, EIF2B2, EDRF1, FKBP4, CENPH, CLCN7, EOLA2, DLG5, MYOM3, ZBED5, ZNF536, DENND2B, COA6, ZNF596, SULT1A4, KIF2C, FIP1L1, PPM1A, TBC1D22A, WRN, TRIM13, ADCY6, TMEM278, DLG3, KRTAP5-1, SLC12A2, P4HA2, FSTL4, FAM86B1, KCNMB1, MIB1, NRXN3, NEK6, CASTOR2, ACTA2, CNN3, CD81, LINGO1, DIPK1B, ZRANB1, CPA6, SPEG, GASK1B, RIC1, MYO1D, SLC29A3, GOLGA8A, CYP11A1, GALNT14, TMEM44, L3MBTL4, SGCA, CERS3, RRM1, TMEM39B, FAM151A, SPAG5, INAFM1, CALHM2, SLC9A9, DHRS4L2, BRPF3, THOC7, RASAL2, FAM3D, LRIG2, PCBP1, CDH12, HOXA4, HOXD8, CYP46A1, PHF12, CFAP61, ADAM15, IPO9, KANSL1, PLCH2, PPT2, DNPEP, POU4F3, RBM8A, TMEM147, CLRN1, WARS2, AGK, PTPRN2, MLEC, OR2F1, UBN2, PPFIBP1, FZD6, PCDH15, R3HDM2, FRMD6, CCDC178, SPINK13, ZNF710, XRRA1, CREM, MRC1, TPCN2, MARVELD1, CLEC2B, ADO, PTPRM, SLC7A8, ST3GAL3, PTPN21, MFSD12, VAV3, SND1, TMEM202, RUNX1T1, SEPTIN7, PRKAG2, STAG1, HNF1A, EXD2, FOXP1, SCRN1, KIRREL1, PLSCR3, BACH2, SSH2, NAPA, ANKRD6, SPINK7, NTM, DNAJC27, SLC25A28, CDC50A, CRLF3, ZMYND8, CCDC102B, PEMT, POLR3E, SKA2, CEP250, HOXA10, SLC25A34, SLC30A5, PFKL, ING5, SPATA2L, DUSP16, MAPKAPK5, CA3, ATP5MG, IQUB, FGF13, EMSY, BAG6, SNAPC2, HAPSTR1, INPP5A, TTC36, THRB, RHEX, PKHD1, DCUN1D2, SEMA6A, WWTR1

Column: srep19705-s2.xls-up_M_IL-4__vs_M_--Unnamed_16
Caption: Supplementary Table S2
Genes (566): CLRN1, SLC45A4, COCH, ST8SIA6, FRMPD4, COTL1, KCNMB2, KIZ, FAM221B, REP15, TMPRSS11F, TRIM7, SHISA6, CHST1, TMEM161B, SPINK7, L3MBTL3, IFT88, DEXI, ADAM7, GNAS, TTC16, THOC3, FILIP1, PFN2, SOX1, KLRC4-KLRK1, SLCO5A1, UBE2R2, PCBP2, P3H1, MAPRE3, GPATCH3, H1-10, MICOS10-NBL1, MVP, CCL3, RAB8A, OR2A1, DLGAP1, TMEFF2, RERE, DEFB1, SLC30A4, ADPGK, ACTA2, PPM1A, RABGAP1L, HSFY1, SOX9, SCAND3, SRGAP3, CBX7, LIX1L, BHLHE40, PPFIBP1, OTULIN, GNG2, HBS1L, LANCL3, MRPL23, CHRM3, ACTR6, NR1H2, HSH2D, ATP2A1, RAB3IP, FRMD6, SAP30L, SOX2, MMP1, WDR86, GATA2, ARAP2, EPHA4, CAPRIN2, H3-7, PLEKHO1, CRTC3, CPB2, SYNGR3, TMA7, GMDS, KCND3, GNGT1, BCL7C, BMF, CCDC57, ARHGEF35, TIRAP, IPO7, PDE4B, LSAMP, GFER, IDH1, ABCC11, DACT2, PDE7B, GOSR2, FAM174B, C5orf34, ATXN1, PRKCE, CDH8, ASIC2, CACFD1, THBS3, LIMS3, PTOV1, ANKRD42, CDK2, ACR, FIP1L1, ZBTB40, GEMIN4, DENND2B, SLC25A37, TSHZ2, SRRM2, PPP4R1, OR4F16, SGSM2, PAK3, CXXC4, RIPK2, ANK2, CD274, SPNS3, MYO3B, RUNX1, MXI1, PRMT2IP, TMEM64, UBN2, AQP2, RAPGEF4, DCC, TMEM220, IGSF21, STRIP1, TMEM260, HAND2, LAT, VPS13C, RPS6KB2, CPVL, ZNF341, HSFY2, CLIP1, ZEB1, DENND6A, ZNF593, MRGPRF, MPRIP, LNX1, VPS53, COIL, DIAPH3, CCND2, INO80D, PTGER3, FAS, NRXN3, PAGR1, MYLK, PRKCZ, DMD, TMEM72, KCNQ2, SIGLEC10, BNIP2, RGL4, CNTNAP2, RUNX2, PPA1, PDXDC1, PCDH15, CUX1, TBC1D26, ARID4A, GALNT12, ZNF385D, KNL1, THY1, CSNK1G1, BLTP3B, GNAO1, AOPEP, ATG10, C20orf173, NANP, TTC28, MNT, CAVIN2, THADA, ADSS2, OR13G1, PLXNB3, MOB2, HOXA4, MMP25, HECW2, SPMIP3, BCL11A, FZD10, BCL11B, ZIM2, WLS, ARHGEF25, NUAK1, SCAMP5, CCDC62, DPYD, SP2, SRSF10, DGCR2, SGO1, CFLAR, PAPPA, AHR, AHI1, EXD2, G0S2, ZNF519, THBD, PTPN21, PELP1, CLCN7, SSUH2, NAV2, SLC25A29, CCL5, ITSN2, FEZF1, LRCH3, DCLK2, TBC1D3H, EPB41L4A, CIMIP5, NKX2-4, GORAB, CDIN1, CDC20, IPO4, ERCC6L2, ZC3H10, ALS2CL, GRK6, FGF1, PLAAT1, SEMA5A, PLCL2, CYP3A5, CD36, THBS1, PRKD1, SEMA6A, LMF1, CXCR5, USP30, KPNA5, SYT9, CSMD2, PRR5L, HIBADH, IDO1, TUB, GABRB3, CD209, DNM3, ZNRF1, PIK3CD, DGUOK, SRRM3, EOLA2, BAHCC1, LYZL2, LRMDA, DBH, WDR74, ZC3H12A, ZBTB46, KIF26B, PDE4D, PCDH9, SOX6, RALY, ESYT1, SRD5A3, UXT, CCDC18, NR2F2, SPATA3, ZNF608, PTPN22, TBC1D3G, ACSM5, MICOS10, WNT5A, SDCBP2, CREM, OTUD6B, PLD5, KDM7A, CEP152, NQO2, ZFTA, CTSD, OR6F1, SSPN, RAB11FIP2, PNISR, MMP10, CDKN2B, SLIT3, TMEM61, HIVEP2, BTG2, MTUS1, NDUFB2, MYT1L, UVRAG, RFX3, SATB2, PDE11A, LRP8, RPLP0, DNPEP, ZNF334, IL18RAP, SPMIP7, DR1, ARHGEF5, PRR7, CTAGE4, PPP1R16A, PEG3, ARHGAP15, RAB30, TTC39C, LY86, BANP, ZBTB1, CNTFR, IFNE, EYA4, NTM, ELN, GPSM1, CDH2, GREM1, TBX5, PTPRK, ABCD1, NRG1, GRM7, PCMTD1, LOXL4, ANKEF1, KCNN3, SRI, CYP17A1, ZNF213, SLC37A1, ERCC8, NUDT4, CCDC86, SPTBN1, DPP3, CYYR1, HSP90B1, OR4F3, GNG12, IKBKB, PTGDR2, USP38, KIF20B, CYP11A1, DCDC1, SLC12A2, RIMBP2, LMCD1, LINGO1, AGBL1, CRLF3, OR4F29, C14orf39, HMCN1, ATP6V0D2, GBP5, SLX4, BCAR3, LARGE1, DIO3, DTYMK, MYCL, SLC47A1, BTG1, TNFRSF10A, ITCH, NANOS1, STAM, EGFL7, NOX5, LDHB, ATF7, PRICKLE2, NHSL1, PLEKHA7, SACK1A, ITGA1, TCF7L2, THBS2, DMXL1, TMED7, MYO1D, TBC1D2B, SASH1, ECI2, CNKSR1, SCIMP, PDZD2, PITPNB, OR2A7, E2F5, TOX, GDF11, SARNP, FAH, STX18, PRUNE2, ZBTB20, SEPTIN4, MAP3K4, TRIM46, TMED7-TICAM2, ROR1, PRKAR1B, FAM204A, CLEC19A, ABR, NCF4, CFAP418, UBE3D, SLC9A9, IGFBP7, WARS1, RAP1A, IL16, ITPKB, ENC1, PHOX2B, MRM3, ITGAL, LMNTD2, MATN1, DLG5, TENT5C, LOXL1, HMGB4, CACNA1C, BNC2, COG6, USP28, POU2AF1, NCKAP5, MECR, NICN1, SUPT4H1, GRM5, TJP1, DHH, SLC5A2, CEP350, DMP1, GTF2A2, CKMT2, RORA, LRRC75A, TMED10, TPM1, FAM53C, GOLGA7B, POU2F3, ITGA9, PPFIBP2, LPGAT1, MTRF1, BCL7A, HDAC2, ITPR2, NRXN2, SLC6A17, ZFYVE28, MGAT3, WNT2, ZNF775, DIRAS3, MYCBP, HDAC7, LHFPL6, NPSR1, TBC1D3C, PRKAG1, EDIL3, SPINK13, EP300, FKBP1A, EDNRB, OR2A42, KIF1C, C11orf87, ADGRL2, NIPA1, SPINK9, GIGYF2, TFEB, INTS12, SYNJ2, LRRC37A3, PCOLCE, KIF9, MAZ, GJA9, LSM3, DDN, CLSTN2, DLG2, ITPRIPL2, PDPK1, EIF4G2, PEMT, SYT14, EML4, HEATR5A, TMEM132C, APOL3, KLRK1, RNF43, STAB2, INTS6L, ANKRD34C, CABP1, BDNF, DHX57, HOXC10, ESPN, MYO1G, RPL34, SLC22A4, SNAP25, ZBTB37, SHPRH, CACNA1G, TFPI2, REC8, NCAM1, HOXA3, CR1, MSTO1, ZNF619, CABP7, CYP19A1, R3HDM2, ADRM1, FBLN2

Column: srep19705-s2.xls-down_M_IL-4__vs_M_--Unnamed_16
Caption: Supplementary Table S2
Genes (515): DLG2, ARHGEF4, FMR1, APLP2, PTPN3, G3BP1, NCAM1, SMC5, PDK1, BUD23, HSD17B10, ACTA2, PRKCQ, HTR2B, CFAP58, GLG1, VSTM2B, PAQR5, LRP11, AK8, LHFPL3, NREP, IGFBP7, MYLK, XKR6, MRRF, CD24, EFCAB13, FAF1, CACNA2D1, ATXN1L, L3MBTL4, BRCA1, AHI1, TRAPPC9, MRPL44, DIAPH3, AAMDC, TAS2R60, FAM222A, ITGA5, SETD1B, OPA1, RSBN1L, PIEZO2, LMF1, RAP2C, HDAC2, TMEM209, TMEM222, KLF6, TMED4, UHRF2, RNF43, DCTN1, MYO1D, TSPOAP1, ATF2, CACNA1C, RHOU, SPPL2A, SNAP25, SLC25A27, CDK2AP1, KCNIP1, TASOR, KLHDC9, BACH1, MOB2, SLC35G2, TANC2, ZNF213, MMP25, DHRS4, CAPN7, DESI1, TMCO1, SLC16A1, KIZ, SMARCAD1, PRAC1, LDB1, DLX6, TRAPPC3L, FABP9, BET1L, MDM2, USP27X, ACSBG2, RNF144A, SERTAD2, TMEM9B, POU2AF1, CTTNBP2, ITGB2, GRPEL2, DYM, G6PC3, ATL3, HOXA2, GNAS, HOXD1, CDRT4, DMAC2, MPC1, KRTAP5-1, TRAF3IP2, TMEM260, NOP14, OAZ3, SNTG2, GLRX5, CDK14, NHS, CHI3L1, RBM18, PCBP1, GRID1, BMP7, KLF7, RAET1E, NEK6, FN3KRP, ACOT6, ATG10, DSEL, SLC3A2, ARHGEF35, CBFA2T3, CTC1, ITSN2, IL32, DMTF1, ADGRV1, TCL1A, DIO3, PAX8, PRKCZ, C10orf95, KIF5C, ADH1A, SAPCD2, RASA2, RHBDD3, BRD7, SLC45A4, TRMT2B, MAPRE2, POLD4, CFAP61, PAPLN, ARHGEF5, NPHP3, PCBP3, AQP2, NRG3, SLC2A1, TMPO, PRR29, RBM5, ARHGAP15, ZFY, PXN, MIS18A, PSMA3, FAM219B, CSRP2, UVSSA, CDK5RAP3, RNF175, PRELID3B, GPC5, PDE7B, SH3RF3, SUPT4H1, NR2F2, PPP1R21, SEMA6A, FBXL19, TENM4, ARHGAP22, ADAM9, SCARF1, TMEM117, BDNF, GOLGA7B, GMDS, XPC, NABP1, VPS53, ITGA4, ITGA2, MEIS1, AGBL1, AHNAK, EBF1, STAG1, PRRC2B, PYGL, CEP250, ZNF821, DLST, SLC16A7, ADM, EMP2, HMBOX1, SNCAIP, HTT, LRRC58, YWHAZ, STPG2, MTHFS, CCAR2, CSMD2, NUDT5, MYO18A, RNPEP, ZNF80, OLFML1, SIK3, TMEM233, SLC25A53, TRIM36, RAB2B, RAB40B, DYRK3, ST20-MTHFS, RETREG1, HAS2, GDAP1, WWC3, SLC12A2, YIPF4, HAND2, SPINDOC, TMA7, MEF2C, TRIM13, CRYM, LSAMP, NEU4, CERKL, MAGI2, CDH13, TUBA1C, DEDD2, RNASE11, SGCA, PTPRG, TAPT1, LRP2BP, NAGPA, CRHR1, ERMAP, CLASP1, SELENOW, GORAB, EPHA1, ME3, ADH6, TEX9, CARD14, EPN3, AQP5, TAB2, KRTAP5-2, ZC3HC1, CCDC33, PSMD1, TTC28, TET2, HAPSTR1, KCNRG, SPNS2, EPS15, TGFBR3L, H2BC18, SEPTIN7, CPA5, ATP5MG, MBNL3, VNN2, NR2C2, BARX1, ERICH1, MKLN1, FABP4, ITGA9, KIF26B, DIS3L2, BABAM2, PPM1H, GABPB1, RNASE12, LRIG1, CCM2, NUP50, TMEM132D, CYP19A1, SMCHD1, BLOC1S5, AMFR, SMIM2, ATOSA, ADGRL1, SPATA17, CBR3, NCAPD2, TGM4, SPECC1, SLC41A3, RABL2B, APBA1, GUCY2C, ZBED5, MLX, TBC1D14, GCSAML, NAXD, AFDN, STK4, ABHD11, CAPZB, PRKAG2, SLC25A26, KLC1, MTRFR, VAMP7, CHMP1A, CALCOCO1, ADAMTS9, LRP8, CFAP44, IDI2, TMEM204, CHST2, ANKRD16, SHISA4, GPR84, NT5C3B, PMP2, CSNK1E, HTR2A, DLEU7, DNAJC9, WASF2, PDE5A, PSMC3IP, SBF2, QDPR, RBM38, DNM3, DHCR24, AKAP6, TRPC7, LGR4, PAK1, STX18, CCNT2, IQCK, CCDC102B, TIPE3, IDI1, PDGFA, UBE4A, HOXA3, UTY, ACAP2, CCDC66, SACK1A, ZNF385A, ABCA1, CRLF3, PLCE1, TVP23C-CDRT4, LMCD1, SVIL, ARL2BP, PHACTR2, TMOD1, SH2D5, STEAP1B, ASH1L, CCDC18, CACNA1H, PCSK6, RMDN2, TRAM2, NDRG2, COLEC12, ANO6, TAS2R41, GREB1L, CHIT1, SCGB1A1, GOLM2, TP73, ST3GAL3, GLYCTK, CYSTM1, CMSS1, STX8, TUBGCP2, NRG2, CCDC178, PDPR, CYRIB, SAT1, SEMA6D, PANK1, CHMP3, OXA1L, IFT140, PANK2, MYH11, SDCBP2, FKBP1A, IWS1, TRIM37, SSBP1, TMC5, LDLRAD3, DIAPH2, FAR1, SSH2, DYNLT2B, RAB37, RHOA, RNF103, INO80, CCDC60, FAM193A, CRTAC1, RNF103-CHMP3, CALHM6, RBM47, FCGR1A, WIPF1, TMEM243, PHKA2, ITGA1, ASB15, TPD52L2, NECTIN1, ACTG1, DHDDS, ABHD16A, NFATC3, GAS7, ZCCHC18, KCNMB1, STRBP, SLC22A5, CUL4A, SMARCAL1, TRPM5, CDKN2B, LTBP2, PRDM2, IRAG2, NPSR1, KCNC4, ITGAE, IQGAP2, FAM149B1, EEF1E1, ZNF582, RAB11FIP2, AFAP1, CCDC13, ITPRIP, SPIN2B, FAM20C, SLC25A43, LIPI, ZNF528, PPM1E, PKIA, PELP1, CLK1, CDH12, SEC61A2, SCIN, PRKAB1, ZNF521, RASSF8, SNX29, FOXG1, JMJD1C, GOPC, TM4SF19, GFOD2, C2orf69, FCRL3, JPH2, MYCBP2, NETO1, PTPRN2, GTSF1, RAET1G, ANK1, RPA3, P2RX7, ATP5F1E, CATIP, FILIP1L, WT1, NCKAP1L, SRGAP3, FAM86B1, EYA2, VEZT, RNASEH2B, LRRC75A, TTN
